Paper: PMC6423037
Source: Rummagene, which extracts columns of genes from supplementary tables. Genes are given as human symbols even where the study used another organism, and not in the table's order.

Column: 41598_2019_Article_41343.nxml--Gene_symbol
Caption: The expression of **1**  List of genes selected to evaluate their expression in somatic cellsIGF1IGF1-RIGFBP3IGFBP5IL1βTNFLTFCOL3A1TPD52L2ESR2CTNNAL1SIRT2CCND1MFGE8EEF1GReference genesUXTRPS9GPAM
Genes (16): CTNNAL1, ESR2, IGF1, EEF1G, LTF, MFGE8, IGFBP3, COL3A1, CCND1, GPAM, RPS9, TNF, UXT, IGFBP5, SIRT2, TPD52L2
